Paper: PMC5535854
Gene lists read by software from the paper's tables and supplementary files (Rummagene). Names were converted to human gene symbols, whatever the organism studied; row order is not kept.

Column: ijms-18-01361.nxml--Enzyme
Caption: of the tumor. They reported increased expression of five genes encoding HSPG-modifying enzymes (See **Table 1**)  Heparan sulfate proteoglycan (HSPG) enzymes involved in tumor progressionXYLT1/2B4GALT1B3GALT6B3GAT3EXT1/2EXTL1/2/3NDST1-4GLCEHS2ST1HS6ST1-3HS3ST1-6SULF1SULF2HPSEHPSE2
Genes (9): B3GALT6, B3GAT3, B4GALT1, GLCE, HPSE, HPSE2, HS2ST1, SULF1, SULF2
